Source: Rummagene, which extracts columns of genes from supplementary tables. Genes are given as human symbols even where the study used another organism, and not in the table's order.

Genes (11): SATB1, SEMA7A, KLF11, PTH, IL4, NOS2, TRIM24, IGF1, PPARG, OGT, VGLL3
Column: animals-10-01715.nxml--Upstream_Regulator
Caption: Pearson correlation between RNA-seq and qPCR expression values, their corresponding p-values and the CCC. **Table 6**  Technical validation of RNA-seq results by quantitative PCR (qPCR): Fold Change values (FC), Pearson correlations (r2) and Concordance Correlation Coefficient (CCC) between expression values obtained from both techniquesACTC1MX1COL1A1FOSANKRD1MSTNIRF1NOS2SSH2ELOVL6

Paper: PMC7552750
